Paper: PMC10717674
Gene lists read by software from the paper's tables and supplementary files (Rummagene). Names were converted to human gene symbols, whatever the organism studied; row order is not kept.

Column: 13148_2023_1604_MOESM2_ESM.xlsx-Supplementary_Table_2_S2-Unnamed_5
Caption: produced analogous results (data not shown). At the stringent epigenome-wide significant level (p < 9.4**2**)  Additional file 2. Table S1. CpGs nominally associated with MHD response following withdrawel of acute medication located at the HDAC4 locus (p < 0.05). Table S2. CpGs associated with MHD response following withdrawel of acute medication at the suggestive level of significance (p < 5 × 10-5). Table S3. CpGs associated with MMD response following withdrawel of acute medication at the suggestive level of significance (p < 5 × 10-5). Table S4. CpGs associated with conversion from CM to EM following withdrawel of acute medication at the suggestive level of significance (p < 5 × 10-5). Table S5. CpGs at baseline associated with MMD response at T1 at the suggestive level of significance (p < 5 × 10-5). Table S6. CpGs at baseline associated with MHD response at T1 at the suggestive level of significance (p < 5 × 10-5)
Genes (25): APBB2, BPIFB3, CEP44, CNIH3, DCAF12, DNAAF3, DNAH5, FRMD6, GLT1D1, HDAC4, HIPK2, INPP5A, KIAA1217, LRRC7, MAD1L1, MAGED2, MED12L, PLCG1, PPP1R7, RPS7, SLC15A4, SOSTDC1, SYNE1, TOX, ZNF705D

Column: 13148_2023_1604_MOESM2_ESM.xlsx-Supplementary_Table_3_S3-Unnamed_5
Genes (5): ADGRV1, ANKRD22, GJA9, HK1, SLC15A4

Column: 13148_2023_1604_MOESM2_ESM.xlsx-Supplementary_Table_4_S4-Unnamed_5
Genes (7): AGAP1, APBB2, CTU2, GLS2, PHF19, SAR1B, SLC4A4

Column: 13148_2023_1604_MOESM2_ESM.xlsx-Supplementary_Table_5_S5-Unnamed_5
Genes (76): ABHD8, ADAMTS2, ARL2BP, ART3, ATL2, ATP13A3, C2CD3, CCDC181, CCL15, CDC40, CFLAR, CLSTN2, COPS2, CPQ, CREM, CTTN, DICER1, DSG3, ELAVL4, EPB41, ERICH1, FBXL13, GJA9, GRIK2, HEG1, HEPACAM2, IQCH, ITPR1, JARID2, JMY, KIR3DL1, KIZ, KRR1, LRRC43, MAP1B, MARK3, MCOLN2, MTG2, NAA20, NEK11, NFIC, OSBPL10, OSBPL9, PKIA, PLCG2, PLXNA4, PPP1R14C, RAB28, RAD21L1, REG3G, RNF138, RNF220, SCMH1, SERPINB10, SIPA1L3, SLC35E3, SLC38A9, SLC9B1, SLIT3, SNTG2, SNX25, SPTSSB, STRN, STYX, SYPL1, TAFA4, TGFB2, TPH1, UTRN, UVRAG, VWA8, WDPCP, ZC3H11A, ZNF184, ZNF264, ZNF589

Column: 13148_2023_1604_MOESM2_ESM.xlsx-Supplementary_Table_6_S6-Unnamed_5
Genes (75): ADCY10, ALKAL1, AOPEP, APC, BAIAP2, BCR, BRAT1, CACNB2, CCNC, CCT8, CDC40, CDR2, CFAP44, CHRNB3, CRTC1, CSDE1, CTNNA2, CTNNAL1, CXCL9, DPP3, DYRK1A, EDDM3B, EHMT1, ELFN1, FLOT1, FRMD1, GNRHR, HDAC4, IFFO1, INPP5A, JARID2, KATNA1, KCNAB1, KLHL7, LMO7, MCF2L, MED13, MGMT, MRFAP1, MRTFA, NDRG4, NDUFAF2, NEURL1, NIPA2, NOL10, OSBPL1A, OTUD7B, PDLIM2, POLA1, PPP2R5E, PPP3CA, PVR, QRICH2, RASSF4, RHOBTB3, RRAGB, SGMS2, SH3GL1, SLC25A14, SLC4A9, SLC8A1, SLIT2, SPMIP2, SPMIP8, SPOP, ST3GAL6, SUMO3, TBC1D14, TTC22, TXNRD1, UEVLD, VPS35L, ZCCHC4, ZFYVE9, ZHX2
